Paper: PMC13754855 (part 1 of 2)
Source: Rummagene, which extracts columns of genes from supplementary tables. Genes are given as human symbols even where the study used another organism, and not in the table's order.

Column: 41467_2026_77709_MOESM5_ESM.xlsx-P63noconv-ensembl_gene_id
Genes (1208): A2M, ABCA13, ABCA3, ABCB1, ABCG2, ABHD14B, ABHD3, ABHD6, ABTB2, ACACB, ACAP1, ACBD4, ACCS, ACKR4, ACP3, ACSS3, ADAM12, ADAM33, ADAMTS10, ADAMTS12, ADAMTSL1, ADARB1, ADD3, ADGRB2, ADGRE1, ADGRG1, ADORA2B, ADPRM, ADRB2, AFAP1L1, AFF3, AFP, AGA, AGER, AHRR, AJUBA, AK4, AKNA, AKR1C2, AKR1C3, ALDH3B1, ALDH6A1, ALG10, ALPK1, ALS2CL, AMACR, AMT, AMZ1, ANGPT1, ANGPTL4, ANK1, ANK3, ANKRD1, ANKRD16, ANKRD18B, ANKRD34A, ANKRD35, ANKS1B, ANPEP, ANXA11, AP1M2, APBB1IP, APC2, APCDD1, APLN, APOL1, APOLD1, AQP1, AQP3, AREG, ARFGEF3, ARHGAP20, ARHGAP26, ARHGAP27, ARHGAP33, ARHGAP42, ARHGAP45, ARHGDIB, ARHGEF10L, ARHGEF25, ARHGEF3, ARID5A, ARMC9, ARRB2, ARSG, ASAP3, ASNS, ASPNAT, ASRGL1, ATF3, ATL1, ATP13A2, ATP2B4, ATP8B3, ATP9A, ATXN1, AUTS2, B4GALNT4, BAALC, BACH2, BAIAP2L1, BAK1, BAMBI, BANK1, BATF2, BBS12, BCAM, BCAR3, BCAS4, BCL2L11, BCL7A, BDH2, BDKRB2, BEGAIN, BEND3, BEND6, BEX1, BEX2, BEX4, BFSP1, BHMT2, BLCAP, BMERB1, BNC2, BPGM, BRME1, BST2, BTBD1, BTBD3, BTG2, BTN3A3, C11orf96, C1QTNF6, C1R, C1RL, C1S, C1orf54, C21orf91, C3orf52, C5, C5orf46, C6orf141, C9orf72, CABYR, CACNA1A, CACNA1C, CAMK1, CAMK2N1, CAMK2N2, CAPN3, CARD10, CARD9, CASP10, CASZ1, CATSPER1, CBLN3, CBX7, CCBE1, CCDC102B, CCDC152, CCDC180, CCDC184, CCDC191, CCDC28B, CCDC71L, CCDC74A, CCDC80, CCDC86, CCL2, CCL7, CCN1, CCN3, CCN5, CD109, CD248, CD302, CD34, CD40, CD58, CD70, CD99L2, CDA, CDC42EP5, CDIP1, CDK15, CDK17, CDK5R1, CDK6, CDKN2B, CEBPG, CEMIP, CEND1, CEP126, CFAP20, CFAP251, CFAP53, CGRRF1, CHD7, CHKB, CHMP4C, CHN1, CHRM2, CHRM3, CHST11, CHST15, CITED4, CLCN2, CLCN5, CLDN1, CLDN11, CLEC11A, CLEC2B, CLEC3B, CLIP3, CLMB, CLN8, CLP1, CLTB, CLU, CMIP, CMKLR1, CMTM4, CNIH2, CNKSR3, CNNM4, CNTNAP1, COA6, COL11A1, COL11A2, COL1A1, COL1A2, COL27A1, COL3A1, COL4A1, COL4A4, COL5A3, COL6A1, COL6A2, COL6A3, COL7A1, COL8A1, CORO6, CORO7, COXFA4L3, CPA4, CPEB3, CPM, CRABP2, CREB3L1, CREB5, CRTC2, CRY1, CRYAB, CSDC2, CSF3, CSGALNACT1, CSPG5, CSRNP3, CSTA, CTPS1, CTSF, CTSS, CTXN1, CXADR, CXCL1, CXCL12, CXCL14, CXCL16, CXCL2, CXCL3, CXCL8, CYCS, CYFIP2, CYLD, CYP1A1, CYP1B1, CYP27B1, CYP27C1, CYP2S1, DAAM2, DACH1, DACT3, DAPK1, DAPK2, DBNDD1, DCBLD1, DCHS1, DCLK1, DCLK2, DCN, DDIT3, DDR2, DDX60L, DENND2A, DEPDC7, DHRS2, DHRS7, DHX58, DIO2, DISP2, DLG4, DMD, DNAJB9, DNAJC22, DNAJC6, DNM1, DOK1, DPF3, DPP4, DSP, DTNA, DTX4, DUSP10, DUSP14, DUSP5, DUSP7, DUSP8, DZIP1L, E2F7, EAF1, EDN1, EDNRA, EEF1AKMT1, EFEMP1, EFHD1, EFNA1, EFNB1, EFNB2, EFS, EHF, ELAPOR1, ELF3, ELFN2, ELL2, EMILIN1, EMILIN2, EML5, ENC1, ENO3, ENPP1, ENPP2, ENTPD7, EPB41L1, EPHA5, EPHB6, EPOP, EPPK1, EPSTI1, ERN1, ERO1B, ESM1, ETFBKMT, ETNK2, ETV1, ETV3, ETV4, ETV7, EVA1C, EVC2, EXPH5, EYA4, F12, F2R, F3, FABP4, FABP5, FADS3, FAIM2, FAM162B, FAM169A, FAM174A, FAM20A, FAM20C, FAT1, FAXDC2, FBLN1, FBLN2, FBLN5, FBXO43, FCGRT, FERMT1, FEZ1, FGF18, FGF7, FGFR1, FHIT, FICD, FJX1, FLCN, FLNB, FLRT3, FNDC4, FNIP2, FOLR3, FOS, FOSB, FRMPD4, FSIP2, FST, FSTL1, FSTL3, FSTL4, FZD7, FZD8, G0S2, GABBR1, GADD45A, GADD45B, GALM, GALNT5, GANC, GBP2, GCLC, GCLM, GDA, GFOD1, GIMAP2, GLDN, GLI1, GLIS1, GLT8D2, GMPR, GNAL, GNG4, GPER1, GPR155, GPR183, GPR4, GPR85, GPRASP2, GREM2, GRIP2, GSN, GSTA4, GSTM4, GTF2E1, GTF2IRD2, GVQW3, GXYLT2, H2AC11, H2AC25, H2AC8, H2BC12, H2BC15, H2BC21, H2BC8, H3C6, H4C11, H4C5, H4C8, H6PD, HACD4, HAND2, HARBI1, HAS2, HAS3, HAUS4, HBEGF, HCFC1R1, HCN2, HDAC7, HDAC9, HEG1, HERC6, HES1, HES2, HFE, HGF, HHEX, HNMT, HOXA10, HOXC13, HOXC4, HOXC6, HR, HRAS, HS3ST5, HSD3B7, HSPA1L, HSPA4L, HSPB8, IDH2, IDI1, IDNK, IFFO2, IFI27, IFI44, IFI44L, IFI6, IFIT1, IFIT2, IFITM1, IFITM2, IFITM3, IFRD1, IFT140, IGFBP4, IGFBP5, IGFBP6, IGSF3, IL11RA, IL13RA2, IL17RC, IL1A, IL1B, IL1R1, IL1RAP, IL27RA, IL32, IL6, IL6R, IL7, INAFM2, ING1, INHBA, INHBE, INKA1, INPP5D, IQSEC2, IRAG1, IRAK2, IRF7, IRS2, ISG15, ISOC1, ITGA11, ITGA6, ITGA8, ITGB4, ITPR1, JADE3, JAG1, JAG2, JDP2, JPH1, KAT6B, KATNAL2, KAZALD1, KCNAB3, KCND1, KCNJ2, KCNJ3, KCNN3, KCTD12, KCTD7, KIAA0040, KIAA1671, KIAA2012, KIF21A, KIF3C, KIRREL3, KLF10, KLF13, KLF15, KLF5, KLF9, KLHDC9, KREMEN2, KRT14, KRT17, KRT34, KRT7, KRT75, KRT81, KRT86, KRTAP2-3, KSR1, KYNU, LACC1, LAMA2, LAMA3, LAMA4, LAMB1, LAMB3, LAMC2, LAMTOR3, LAPTM5, LARGE1, LCE2A, LCP1, LDAF1, LDB2, LEF1, LGALS3BP, LGALSL, LHX9, LIN7A, LMO1, LMOD1, LMTK2, LOX, LOXL1, LOXL3, LOXL4, LPAR2, LPAR6, LPL, LRFN1, LRP1, LRP3, LRP4, LRRC17, LRRC56, LRRC73, LRRK2, LRRN3, LRRN4CL, LSMEM1, LTBP1, LTBP3, LTBP4, LTK, LXN, LY6E, LYPD6B, LYRM9, MAFB, MAFF, MAFG, MAMSTR, MAN1A1, MANSC1, MAP2K6, MAP3K9, MAP7D2, MARCHF3, MARCKSL1, MARK1, MARS2, MARVELD2, MASP1, MAST1, MAST4, MC1R, MCOLN1, MCTP2, MDFIC, MDK, MEF2C, MEGF6, MEIS2, MELTF, MEX3B, MFAP4, MFSD2A, MICU3, MKX, MLPH, MLXIP, MMP1, MMP11, MMP15, MNX1, MOB3B, MORN1, MPV17L2, MRC2, MREG, MRGPRF, MRPL50, MSR1, MT1A, MT1F, MT1X, MT2A, MTARC1, MTHFD2, MTMR11, MTSS1, MTUS1, MUC1, MX1, MX2, MXD1, MXRA8, MYC, MYCL, MYL7, MYLIP, MYO15B, MYO18A, MYO5B, MYOCD, MYORG, NAALADL2, NAGK, NBEAL2, NCF2, NCR3LG1, NDRG4, NECTIN1, NEDD9, NEIL1, NEK10, NETO2, NFATC4, NFIX, NFKBIB, NFKBIZ, NGFR, NHERF1, NHSL1, NIPAL1, NLGN1, NLGN2, NLRP3, NME2, NOCT, NOP16, NOPCHAP1, NPC1, NPIPB2, NPTXR, NR1D1, NR1H3, NR2E3, NR2F1, NR2F2, NRG1, NRGN, NRP2, NRXN3, NTNG1, NTNG2, NUAK1, NUAK2, NUDT11, NUDT6, NUDT7, NUP210, NUP58, OAS1, OAS2, OAS3, OASL, ODC1, OLFM4, OLFML3, ORAI3, OSGIN1, OSR2, OSTM1, OTX1, PADI3, PALLD, PALM, PAMR1, PANK3, PAPSS2, PAQR3, PAQR8, PARP10, PARP14, PARP16, PARP9, PBX1, PBXIP1, PCDH1, PCDH18, PCDHB14, PCDHB16, PCDHGA10, PCDHGA12, PCDHGA6, PCDHGB6, PCLO, PCOLCE, PCOLCE2, PDE2A, PDE4B, PDE5A, PDE7A, PDE7B, PDGFRA, PDGFRB, PDGFRL, PDK3, PDLIM1, PDZRN3, PECAM1, PERP, PEX11G, PFKFB2, PFKFB4, PGAM1, PGF, PGM5, PHACTR1, PHYHD1, PIANP, PIERCE2, PITX1, PKIG, PKP3, PLA2G4C, PLA2G6, PLAAT3, PLAAT4, PLAG1, PLAT, PLCXD1, PLCXD3, PLD6, PLEKHA4, PLEKHA6, PLEKHG2, PLEKHG4, PLK2, PLPP2, PLPPR4, PLXNA2, PLXND1, PMAIP1, PMEPA1, PNP, PNPLA7, PODN, PODXL, POLD4, POLR1G, POLR3GL, PPM1M, PPM1N, PPP1R15A, PPP1R3B, PPP1R3G, PPP2R2B, PREX1, PRICKLE1, PRIM2, PROCA1, PROSER2, PRPSAP2, PRR16, PRR5, PRR5L, PRRG4, PRRT1, PRRT2, PRRT3, PRRX1, PRRX2, PRSS12, PRSS36, PRTFDC1, PRX, PRXL2A, PSAT1, PTAFR, PTCH1, PTCHD4, PTER, PTGER4, PTGES, PTGFRN, PTGS1, PTGS2, PTHLH, PTN, PTPRE, PTPRS, PTS, PTX3, PVR, PYGL, QPRT, RAB13, RAB21, RAB26, RAB29, RAB32, RAB3IP, RAB42, RAB7B, RABGGTB, RALGPS2, RAP1GAP, RAPGEF3, RASGRF2, RASSF5, RBKS, RBM24, RBM38, RBM43, RCN3, RECK, RERG, REXO5, RFK, RFPL4AL1, RGS17, RGS2, RGS20, RGS4, RHBDF1, RHPN2, RIGI, RIPK4, RIPOR2, RMC1, RNASE7, RNASEK, RNASET2, RNF144B, RNF157, RNLS, ROBO2, ROBO3, RRAD, RTP4, RUNDC3B, S100A2, S100A4, S1PR3, SAA1, SAA2, SACK1H, SALL2, SAMD11, SAMD9, SAMD9L, SAP25, SAT1, SCAI, SCARA3, SCML1, SCN1B, SCN3A, SCUBE3, SDC1, SECTM1, SELENBP1, SEMA3A, SEMA3C, SEMA3D, SEMA3F, SEMA6A, SERINC2, SERPINB2, SERPINB5, SERPINF1, SERPING1, SEZ6L2, SFN, SFRP1, SGCD, SGIP1, SGSM2, SH2D5, SH3BP1, SH3BP5, SH3RF2, SH3TC2, SHISA4, SHISAL1, SHOX2, SHROOM2, SIAE, SINHCAF, SIX1, SIX2, SLAMF7, SLC12A8, SLC14A1, SLC15A3, SLC16A4, SLC16A5, SLC16A7, SLC19A2, SLC1A4, SLC22A17, SLC25A23, SLC25A25, SLC25A30, SLC25A33, SLC29A4, SLC30A3, SLC31A2, SLC35E2B, SLC36A1, SLC38A11, SLC38A4, SLC38A5, SLC39A8, SLC3A2, SLC43A1, SLC4A11, SLC4A8, SLC67A1, SLC6A15, SLC7A2, SLC7A5, SLC7A8, SLC8A1, SLC8A2, SLIT2, SLITRK6, SMCO2, SMIM8, SMOC1, SMPD1, SNAI1, SNAPC1, SNED1, SOCS1, SOCS5, SOD3, SORD, SORL1, SOST, SOX9, SPATA13, SPHK1, SPHKAP, SPINK6, SPMIP1, SPON2, SPP1, SPRY1, SPRYD7, SQSTM1, SRPX2, SSBP2, SSC5D, SSPN, ST3GAL5, ST8SIA5, STAMBPL1, STAP2, STARD10, STARD5, STAT1, STIMATE, STK26, STK36, STMN3, STPG1, STRA6, STRBP, STRIP2, STX3, SUGCT, SULF2, SV2A, SVEP1, SYNE3, SYNGAP1, SYNGR1, SYNGR3, SYNPO2, SYPL2, SYT11, SYTL2, TACR1, TAF13, TAF4B, TBX5, TCEAL7, TCF7, TCIM, TCN2, TCP11L2, TEAD2, TENT5A, TERT, TES, TET1, TFEC, TGFB2, TGFBR1, TGFBR3, TGFBR3L, TGFBRAP1, TGM2, THBS3, THEMIS2, THSD1, THUMPD2, THY1, TIE1, TIGAR, TIMM8A, TIMP1, TIMP2, TINAGL1, TLCD1, TLCD2, TMC6, TMCC2, TMCO4, TMEM119, TMEM131L, TMEM140, TMEM154, TMEM200B, TMEM40, TMEM47, TMEM51, TMEM63B, TMEM68, TMSB15A, TMT1A, TMTC1, TMTC2, TNFAIP3, TNFAIP6, TNFRSF10A, TNFRSF10B, TNFRSF10D, TNFRSF11B, TNFRSF19, TNIK, TNS2, TOX, TP63, TPD52, TPD52L1, TPPP, TRANK1, TREM2, TRHDE, TRIB2, TRIB3, TRIM2, TRIM29, TRIM45, TRIM46, TRIM7, TRIM72, TRIML2, TRMT9B, TRNP1, TRO, TRPA1, TRPV4, TSC22D3, TSHZ1, TSKU, TSPAN15, TSPAN9, TSSK6, TTC28, TTC9, TTLL3, TUBA1A, TUBG2, TUFT1, TWIST2, TXN, TXNDC17, UACA, UBASH3B, UBQLN4, UCN, ULBP2, UNC13B, UPP1, USP31, USPL1, VAT1L, VDR, VLDLR, VWA5A, WDR35, WFDC1, WHRN, WLS, WNK4, WWC1, XAF1, XDH, XKR8, XRCC3, YPEL4, YRDC, YY2, ZBTB5, ZC3H12C, ZC3H12D, ZEB1, ZFAND4, ZFHX4, ZFP36L1, ZG16B, ZIC1, ZNF107, ZNF211, ZNF219, ZNF296, ZNF362, ZNF365, ZNF385A, ZNF385D, ZNF439, ZNF521, ZNF556, ZNF571, ZNF597, ZNF608, ZNF670, ZNF721, ZNF844, ZNF862, ZNG1E, ZNRF2, ZNRF3, ZRANB3, ZXDB

Column: 41467_2026_77709_MOESM5_ESM.xlsx-P63noconv-external_gene_name
Genes (1208): A2M, ABCA13, ABCA3, ABCB1, ABCG2, ABHD14B, ABHD3, ABHD6, ABTB2, ACACB, ACAP1, ACBD4, ACCS, ACKR4, ACP3, ACSS3, ADAM12, ADAM33, ADAMTS10, ADAMTS12, ADAMTSL1, ADARB1, ADD3, ADGRB2, ADGRE1, ADGRG1, ADORA2B, ADPRM, ADRB2, AFAP1L1, AFF3, AFP, AGA, AGER, AHRR, AJUBA, AK4, AKNA, AKR1C2, AKR1C3, ALDH3B1, ALDH6A1, ALG10, ALPK1, ALS2CL, AMACR, AMT, AMZ1, ANGPT1, ANGPTL4, ANK1, ANK3, ANKRD1, ANKRD16, ANKRD18B, ANKRD34A, ANKRD35, ANKS1B, ANPEP, ANXA11, ANXA8, AP1M2, APBB1IP, APC2, APCDD1, APLN, APOL1, APOLD1, AQP1, AQP3, AREG, ARFGEF3, ARHGAP20, ARHGAP26, ARHGAP27, ARHGAP33, ARHGAP42, ARHGAP45, ARHGDIB, ARHGEF10L, ARHGEF25, ARHGEF3, ARID5A, ARMC9, ARRB2, ARSG, ASAP3, ASNS, ASPNAT, ASRGL1, ATF3, ATL1, ATP13A2, ATP2B4, ATP8B3, ATP9A, ATXN1, AUTS2, B4GALNT4, BAALC, BACH2, BAIAP2L1, BAK1, BAMBI, BANK1, BATF2, BBS12, BCAM, BCAR3, BCAS4, BCL2L11, BCL7A, BDH2, BDKRB2, BEGAIN, BEND3, BEND6, BEX1, BEX2, BEX4, BFSP1, BHMT2, BLCAP, BMERB1, BNC2, BPGM, BRME1, BST2, BTBD1, BTBD3, BTBD8, BTG2, BTN3A3, C11orf96, C1QTNF6, C1R, C1RL, C1S, C1orf54, C21orf91, C3orf52, C5, C5orf46, C6orf141, C9orf72, CABYR, CACNA1A, CACNA1C, CAMK1, CAMK2N1, CAMK2N2, CAPN3, CARD10, CARD9, CASP10, CASZ1, CATSPER1, CBLN3, CBX7, CCBE1, CCDC102B, CCDC152, CCDC180, CCDC184, CCDC191, CCDC28B, CCDC7, CCDC71L, CCDC74A, CCDC80, CCDC86, CCL2, CCL7, CCN1, CCN5, CD109, CD248, CD302, CD34, CD40, CD58, CD70, CD99L2, CDA, CDC42EP5, CDIP1, CDK15, CDK17, CDK5R1, CDK6, CDKN2B, CEBPG, CEMIP, CEND1, CEP126, CFAP20, CFAP251, CFAP53, CGRRF1, CHD7, CHKB, CHMP4C, CHN1, CHRM2, CHRM3, CHST11, CHST15, CITED4, CLCN2, CLCN5, CLDN1, CLDN11, CLEC11A, CLEC2B, CLEC3B, CLIP3, CLMB, CLN8, CLP1, CLTB, CLU, CMIP, CMKLR1, CMTM4, CNIH2, CNKSR3, CNNM4, CNTNAP1, COA6, COL11A1, COL11A2, COL1A1, COL1A2, COL27A1, COL3A1, COL4A1, COL4A4, COL5A3, COL6A1, COL6A2, COL6A3, COL7A1, COL8A1, CORO6, CORO7, COXFA4L3, CPA4, CPEB3, CPM, CRABP2, CREB3L1, CREB5, CRTC2, CRY1, CRYAB, CSDC2, CSF3, CSGALNACT1, CSPG5, CSRNP3, CSTA, CTPS1, CTSF, CTSS, CTXN1, CXADR, CXCL1, CXCL12, CXCL14, CXCL16, CXCL2, CXCL3, CXCL8, CYCS, CYFIP2, CYLD, CYP1A1, CYP1B1, CYP27B1, CYP27C1, CYP2S1, DAAM2, DACH1, DACT3, DAPK1, DAPK2, DBNDD1, DCBLD1, DCHS1, DCLK1, DCLK2, DCN, DDIT3, DDR2, DDX60L, DENND2A, DEPDC7, DHRS2, DHRS7, DHX58, DIO2, DISP2, DLG4, DMD, DNAJB9, DNAJC22, DNAJC6, DNM1, DOK1, DPF3, DPP4, DSP, DTNA, DTX4, DUSP10, DUSP14, DUSP5, DUSP7, DUSP8, DZIP1L, E2F7, EAF1, EDN1, EDNRA, EEF1AKMT1, EFEMP1, EFHD1, EFNA1, EFNB1, EFNB2, EFS, EHF, ELAPOR1, ELF3, ELFN2, ELL2, EMILIN1, EMILIN2, EML5, ENC1, ENO3, ENPP1, ENPP2, ENTPD7, EPB41L1, EPHA5, EPHB6, EPOP, EPPK1, EPSTI1, ERN1, ERO1B, ESM1, ETFBKMT, ETNK2, ETV1, ETV3, ETV4, ETV7, EVA1C, EVC2, EXPH5, EYA4, F12, F2R, F3, F8A1, FABP4, FABP5, FADS3, FAIM2, FAM162B, FAM169A, FAM174A, FAM20A, FAM20C, FAT1, FAXDC2, FBLN1, FBLN2, FBLN5, FBXO43, FCGRT, FERMT1, FEZ1, FGF18, FGF7, FGFR1, FHIT, FICD, FJX1, FLCN, FLNB, FLRT3, FNDC4, FNIP2, FOLR3, FOS, FOSB, FRMPD4, FSIP2, FST, FSTL1, FSTL3, FSTL4, FZD7, FZD8, G0S2, GABBR1, GADD45A, GADD45B, GALM, GALNT5, GANC, GBP2, GCLC, GCLM, GDA, GFOD1, GIMAP2, GLDN, GLI1, GLIS1, GLT8D2, GMPR, GNAL, GNG4, GPER1, GPR155, GPR183, GPR4, GPR85, GPRASP2, GREM2, GRIP2, GSN, GSTA4, GSTM4, GTF2E1, GTF2IRD2, GXYLT2, H2AC11, H2AC25, H2AC8, H2BC12, H2BC15, H2BC21, H3C6, H4C11, H4C5, H4C8, H6PD, HACD4, HAND2, HARBI1, HAS2, HAS3, HAUS4, HBEGF, HCFC1R1, HCN2, HDAC7, HDAC9, HEG1, HERC6, HES1, HES2, HFE, HGF, HHEX, HNMT, HOXA10, HOXC13, HOXC4, HOXC6, HR, HRAS, HS3ST5, HSD3B7, HSPA1L, HSPA4L, HSPB8, IDH2, IDI1, IDNK, IFFO2, IFI27, IFI44, IFI44L, IFI6, IFIT1, IFIT2, IFITM1, IFITM2, IFITM3, IFRD1, IFT140, IGFBP4, IGFBP5, IGFBP6, IGSF3, IL11RA, IL13RA2, IL17RC, IL1A, IL1B, IL1R1, IL1RAP, IL27RA, IL32, IL6, IL6R, IL7, INAFM2, ING1, INHBA, INHBE, INKA1, INPP5D, IQSEC2, IRAG1, IRAK2, IRF7, IRS2, ISG15, ISOC1, ITGA11, ITGA6, ITGA8, ITGB4, ITPR1, JADE3, JAG1, JAG2, JDP2, JPH1, KAT6B, KATNAL2, KAZALD1, KCNAB3, KCND1, KCNJ2, KCNJ3, KCNN3, KCTD12, KCTD7, KIAA0040, KIAA1671, KIAA2012, KIF21A, KIF3C, KIRREL3, KLF10, KLF13, KLF15, KLF5, KLF9, KLHDC9, KREMEN2, KRT14, KRT17, KRT34, KRT7, KRT75, KRT81, KRT86, KRTAP2-3, KSR1, KYNU, LACC1, LAMA2, LAMA3, LAMA4, LAMB1, LAMB3, LAMC2, LAMTOR3, LAPTM5, LARGE1, LCE2A, LCP1, LDAF1, LDB2, LEF1, LGALS3BP, LGALSL, LHX9, LIN7A, LMO1, LMOD1, LMTK2, LOX, LOXL1, LOXL3, LOXL4, LPAR2, LPAR6, LPL, LRFN1, LRP1, LRP3, LRP4, LRRC17, LRRC56, LRRC73, LRRK2, LRRN3, LRRN4CL, LSMEM1, LTBP1, LTBP3, LTBP4, LTK, LXN, LY6E, LYPD6B, LYRM9, MAFB, MAFF, MAFG, MAMSTR, MAN1A1, MANSC1, MAP2K6, MAP3K9, MAP7D2, MARCHF3, MARCKSL1, MARK1, MARS2, MARVELD2, MASP1, MAST1, MAST4, MC1R, MCOLN1, MCTP2, MDFIC, MDK, MEF2C, MEGF6, MEIS2, MELTF, MEX3B, MFAP4, MFSD2A, MICU3, MKX, MLPH, MLXIP, MMP1, MMP11, MMP15, MNX1, MOB3B, MORN1, MPV17L2, MRC2, MREG, MRGPRF, MRPL50, MSR1, MT1A, MT1F, MT1X, MT2A, MTARC1, MTHFD2, MTMR11, MTSS1, MTUS1, MUC1, MX1, MX2, MXD1, MXRA8, MYC, MYCL, MYL7, MYLIP, MYO15B, MYO18A, MYO5B, MYOCD, MYORG, NAALADL2, NAGK, NBEAL2, NBL1, NCF2, NCR3LG1, NDRG4, NECTIN1, NEDD9, NEIL1, NEK10, NETO2, NFATC4, NFIX, NFKBIB, NFKBIZ, NGFR, NHERF1, NHSL1, NIPAL1, NLGN1, NLGN2, NLRP3, NME1-NME2, NOCT, NOP16, NOPCHAP1, NPC1, NPEPL1, NPTXR, NR1D1, NR1H3, NR2E3, NR2F1, NR2F2, NRG1, NRGN, NRP2, NRXN3, NTNG1, NTNG2, NUAK1, NUAK2, NUDT11, NUDT6, NUDT7, NUP210, NUP58, OAS1, OAS2, OAS3, OASL, ODC1, OLFM4, OLFML3, ORAI3, OSGIN1, OSR2, OSTM1, OTX1, PADI3, PALLD, PALM, PAMR1, PANK3, PAPSS2, PAQR3, PAQR8, PARP10, PARP14, PARP16, PARP9, PBX1, PBXIP1, PCDH1, PCDH18, PCDHB14, PCDHB16, PCDHGA10, PCDHGA12, PCDHGA6, PCDHGB6, PCLO, PCOLCE, PCOLCE2, PDE2A, PDE4B, PDE5A, PDE7A, PDE7B, PDGFRA, PDGFRB, PDGFRL, PDK3, PDLIM1, PDZRN3, PECAM1, PERP, PEX11G, PFKFB2, PFKFB4, PGAM1, PGF, PGM5, PHACTR1, PHYHD1, PIANP, PIERCE2, PITX1, PKIG, PKP3, PLA2G4C, PLA2G6, PLAAT3, PLAAT4, PLAG1, PLAT, PLCXD1, PLCXD3, PLD6, PLEKHA4, PLEKHA6, PLEKHG2, PLEKHG4, PLK2, PLPP2, PLPPR4, PLXNA2, PLXND1, PMAIP1, PMEPA1, PNP, PNPLA7, PODN, PODXL, POLD4, POLR1G, POLR3GL, PPM1M, PPM1N, PPP1R15A, PPP1R3B, PPP1R3G, PPP2R2B, PREX1, PRICKLE1, PRIM2, PROCA1, PROSER2, PRPSAP2, PRR16, PRR5, PRR5L, PRRG4, PRRT1, PRRT2, PRRT3, PRRX1, PRRX2, PRSS12, PRSS36, PRTFDC1, PRX, PRXL2A, PSAT1, PTAFR, PTCH1, PTCHD4, PTER, PTGER4, PTGES, PTGFRN, PTGS1, PTGS2, PTHLH, PTN, PTPRE, PTPRS, PTS, PTX3, PVR, PYGL, QPRT, RAB13, RAB21, RAB26, RAB29, RAB32, RAB3IP, RAB42, RAB7B, RABGGTB, RALGPS2, RAP1GAP, RAPGEF3, RASGRF2, RASSF5, RBKS, RBM24, RBM38, RBM43, RCN3, RECK, RERG, RFK, RFPL4AL1, RGS17, RGS2, RGS20, RGS4, RHBDF1, RHPN2, RIGI, RIPK4, RIPOR2, RMC1, RNASE7, RNASEK, RNASET2, RNF144B, RNF157, RNLS, ROBO2, ROBO3, RRAD, RTP4, RUNDC3B, S100A2, S100A4, S1PR3, SAA1, SAA2, SACK1H, SALL2, SAMD11, SAMD9, SAMD9L, SAP25, SAT1, SCAI, SCARA3, SCML1, SCN1B, SCN3A, SCUBE3, SDC1, SECTM1, SELENBP1, SEMA3A, SEMA3C, SEMA3D, SEMA3F, SEMA6A, SERINC2, SERPINB2, SERPINB5, SERPINF1, SERPING1, SEZ6L2, SFN, SFRP1, SGCD, SGIP1, SGSM2, SH2D5, SH3BP1, SH3BP5, SH3RF2, SH3TC2, SHISA4, SHISAL1, SHOX2, SHROOM2, SIAE, SINHCAF, SIX1, SIX2, SLAMF7, SLC12A8, SLC14A1, SLC15A3, SLC16A4, SLC16A5, SLC16A7, SLC19A2, SLC1A4, SLC22A17, SLC25A23, SLC25A25, SLC25A30, SLC25A33, SLC29A4, SLC30A3, SLC31A2, SLC35E2B, SLC36A1, SLC38A11, SLC38A4, SLC38A5, SLC39A8, SLC3A2, SLC43A1, SLC4A11, SLC4A8, SLC67A1, SLC6A15, SLC7A2, SLC7A5, SLC7A8, SLC8A1, SLC8A2, SLIT2, SLITRK6, SMCO2, SMIM8, SMOC1, SMPD1, SNAI1, SNAPC1, SNED1, SOCS1, SOCS5, SOD3, SORD, SORL1, SOST, SOX9, SPATA13, SPHK1, SPHKAP, SPINK6, SPON2, SPP1, SPRY1, SPRYD7, SQSTM1, SRPX2, SSBP2, SSC5D, SSPN, ST3GAL5, ST8SIA5, STAMBPL1, STAP2, STARD10, STARD5, STAT1, STIMATE, STK26, STK36, STMN3, STPG1, STRA6, STRBP, STRIP2, STX3, SUGCT, SULF2, SV2A, SVEP1, SYNE3, SYNGAP1, SYNGR1, SYNGR3, SYNPO2, SYPL2, SYT11, SYTL2, TACR1, TAF13, TAF4B, TBX5, TCEAL7, TCF7, TCIM, TCN2, TCP11L2, TEAD2, TENT5A, TERT, TES, TET1, TFEC, TGFB2, TGFBR1, TGFBR3, TGFBR3L, TGFBRAP1, TGM2, THBS3, THEMIS2, THSD1, THUMPD2, THY1, TIE1, TIGAR, TIMM8A, TIMP1, TIMP2, TINAGL1, TLCD1, TLCD2, TMC6, TMCC2, TMCO4, TMEM119, TMEM131L, TMEM140, TMEM154, TMEM200B, TMEM40, TMEM47, TMEM51, TMEM63B, TMEM68, TMSB15A, TMT1A, TMTC1, TMTC2, TNFAIP3, TNFAIP6, TNFRSF10A, TNFRSF10B, TNFRSF10D, TNFRSF11B, TNFRSF19, TNIK, TNS2, TOX, TP63, TPD52, TPD52L1, TPPP, TRANK1, TREM2, TRHDE, TRIB2, TRIB3, TRIM2, TRIM29, TRIM45, TRIM46, TRIM7, TRIM72, TRIML2, TRMT9B, TRNP1, TRO, TRPA1, TRPV4, TSC22D3, TSHZ1, TSKU, TSPAN15, TSPAN9, TSSK6, TTC28, TTC9, TTLL3, TUBA1A, TUBG2, TUFT1, TWIST2, TXN, TXNDC17, UACA, UBASH3B, UBQLN4, UCN, ULBP2, UNC13B, UPP1, USP31, USPL1, VAT1L, VDR, VLDLR, VWA5A, WDR35, WFDC1, WHRN, WLS, WNK4, WWC1, XAF1, XDH, XKR8, XRCC3, YPEL4, YRDC, YY2, ZBTB5, ZC3H12C, ZC3H12D, ZEB1, ZFAND4, ZFHX4, ZFP36L1, ZG16B, ZIC1, ZNF107, ZNF211, ZNF219, ZNF296, ZNF362, ZNF365, ZNF385A, ZNF385D, ZNF439, ZNF521, ZNF556, ZNF571, ZNF597, ZNF608, ZNF670, ZNF721, ZNF844, ZNF862, ZNG1E, ZNRF2, ZNRF3, ZRANB3, ZXDB
